Source: Rummagene, which extracts columns of genes from supplementary tables. Genes are given as human symbols even where the study used another organism, and not in the table's order.

Genes (244): PHIP, TYMP, TTC39B, BSDC1, TMEM207, DYRK1A, PCLO, RBL2, MED13, TSBP1, GLI3, GOLGA6L2, RERE, H3C12, MCF2L, DYNC1H1, LRP1, ACSL6, GLI2, GDF10, DMBT1, FHIP2A, ZNF577, SCGB1D1, PSD3, SLC15A1, CD79A, MLH1, FAM86B2, NT5DC1, RYR2, PRAMEF18, UBE2F, NAV1, IGSF8, OTOGL, CNTNAP5, CRISPLD2, WDR33, PAPPA2, GRM7, POLE, EOMES, SETD4, FOXI2, H2AZ1, CWC27, IQGAP1, PTPRM, TRAF5, SYT1, LDLRAP1, EPHA2, FCGBP, SERPINB10, LY86, FOXD4, DOCK8, TRPM8, ALDH4A1, SEMA5A, MTOR, CSF2RA, PKP2, USP6, BARD1, QRICH2, FBLN1, MEF2D, KRT4, NTS, TRPC4AP, OCIAD2, ARHGAP12, SPA17, RASA3, MYC, SLC12A1, DZIP3, MOV10L1, DSCC1, SDHB, AGK, TSEN54, PPP3CA, EYA3, KIR3DL1, ARSG, CSMD2, COL14A1, SPEN, WDR26, UBAP2, CFAP206, ADAMTSL1, USP15, ZNF236, SLX9, AK4, MMP27, SLC25A3, MEGF6, CFAP100, SZRD1, SRPK1, CREBBP, DDX20, GMEB1, TUSC3, RHD, PPFIBP1, AP3M1, TBXAS1, SLC66A2, GREB1L, FBXW8, PAPOLG, CRELD2, GYS1, PSD, RBM23, PAX7, IGLL5, OSBPL9, IPO11, ECE1, HBG1, TTC21A, ADCY8, OLFM1, TM9SF2, ZCCHC17, CFAP61, MUC2, MYOCD, CHD5, ZNF24, NFATC1, ADAM12, VSIG10, DST, STPG1, ABCC3, ENO1, ATRN, BYSL, PGR, CACNA2D3, RRP7A, PPP1R9B, KIF17, ABCA13, HMGCL, TIAM2, LARS1, FREM3, MTA1, SDF4, KRT81, MFAP2, MCRIP1, EXOSC10, L3MBTL4, TBX15, GNG13, CATSPERT, FUZ, OR9Q1, CNR2, CNGA3, RUFY1, COL22A1, TFPT, DYNC1LI1, RBMX2, PTP4A3, TLR7, ATP9B, MYL10, DHX9, SEMA6D, DICER1, EGR3, SPTLC2, DCC, VPS35L, RFX7, PACSIN2, THEMIS, HTR1D, PROM1, NFYA, CNBD1, RUNX3, AGAP1, PATL2, EHMT1, BCL2, PAFAH2, COG5, C5orf52, ANKRD65, MRE11, HOXC12, ADGRE5, OR2T27, MPDZ, EPB41L4B, NAV3, ASCC3, ACE2, COL28A1, RTTN, MAGI2, KLHL6, CCAR2, NYX, ALMS1, FRMD5, TEK, AP3S1, DNAJC17, CLCNKA, DNM2, PRKRA, NARF, HERC4, CRYBG2, FBN2, MYH14, SPHKAP, TANC2, GABRB1, MEF2B, LAT, DOK6, CLINT1, RFX8, MSH6, HMCN2, PPFIA3, NOM1, FBN3, CYFIP2
Column: BLOODA_ADV-2023-010725-mmc2.xlsx-1_somatic_variants-SYMBOL
Caption: Supplemental Data

Genes (243): CYFIP2, SPHKAP, MMP27, ADAM12, TTC21A, MCF2L, TIAM2, CFAP100, MUC2, PROM1, RYR2, MAGI2, UBE2F, FUZ, EPHA2, PATL2, DSCC1, UBAP2, SZRD1, ADGRE5, MTOR, SLX9, DICER1, TBXAS1, RBMX2, PSD3, PAX7, RFX8, GRM7, MOV10L1, ARHGAP12, LAT, RHD, MLH1, GYS1, NFATC1, USP15, MYH14, PPFIA3, ATP9B, OCIAD2, MYOCD, ACE2, CRYBG2, PCLO, CFAP206, BCL2, DMBT1, CHD5, PGR, RBM23, CNBD1, AP3S1, BARD1, FOXI2, FHIP2A, SLC25A3, SDF4, OR9Q1, RBL2, MFAP2, IQGAP1, MSH6, DZIP3, FOXD4, PPFIBP1, CRELD2, THEMIS, GABRB1, AK4, PKP2, SLC15A1, OTOGL, ANKRD65, TRAF5, TRPM8, CWC27, ATRN, SPTLC2, TBX15, DST, ARSG, PTPRM, GLI2, NYX, TEK, LARS1, MEGF6, NAV1, NT5DC1, GDF10, NFYA, KRT81, OLFM1, EXOSC10, KIF17, PRAMEF18, SEMA5A, DNAJC17, TYMP, EYA3, RRP7A, ADCY8, ENO1, MPDZ, WDR26, KLHL6, WDR33, TMEM207, GNG13, SCGB1D1, PSD, TTC39B, COL28A1, CD79A, VSIG10, CLCNKA, ZNF577, BYSL, AGK, LRP1, SEMA6D, SPA17, DCC, SERPINB10, FBN3, AGAP1, TSEN54, FREM3, SETD4, MYL10, ZCCHC17, ALMS1, DDX20, AP3M1, HOXC12, CNTNAP5, IGLL5, PPP3CA, MTA1, GLI3, FCGBP, PAPPA2, ZNF236, KIR3DL1, CATSPERT, ASCC3, FRMD5, POLE, HERC4, RUFY1, ABCC3, DNM2, TUSC3, LY86, NAV3, TSBP1, CNR2, DYNC1LI1, H3C12, SPEN, HBG1, GMEB1, NTS, LDLRAP1, CREBBP, RFX7, L3MBTL4, RUNX3, IGSF8, MEF2D, TM9SF2, PPP1R9B, ZNF24, DOCK8, FBLN1, CLINT1, CCAR2, SDHB, TRPC4AP, ABCA13, PAFAH2, CNGA3, ALDH4A1, GREB1L, HTR1D, IPO11, TANC2, EHMT1, SRPK1, H2AZ1, HMGCL, PRKRA, SLC66A2, SYT1, DOK6, HMCN2, ADAMTSL1, VPS35L, C5orf52, RERE, STPG1, COG5, CRISPLD2, FBXW8, MYC, FBN2, BSDC1, KRT4, PTP4A3, PAPOLG, PACSIN2, COL14A1, ACSL6, CSMD2, RTTN, FAM86B2, DYNC1H1, QRICH2, DHX9, ECE1, EPB41L4B, MRE11, USP6, EGR3, CFAP61, OSBPL9, DYRK1A, COL22A1, TFPT, GOLGA6L2, EOMES, TLR7, NOM1, CSF2RA, MCRIP1, SLC12A1, CACNA2D3, OR2T27, PHIP, MED13, NARF, RASA3
Column: BLOODA_ADV-2023-010725-mmc2.xlsx-1_somatic_variants-Gene
Caption: Supplemental Data

Genes (800): IL6ST, NEK2, HEG1, RRS1, WDR4, NFYB, URB1, SNX11, VASP, OAZ2, TOP2A, PLK3, HYLS1, PDIA4, CCL4, DCAF12, PES1, SIGMAR1, CXCR4, CDKL1, IER5, CKAP2L, HES6, NFKBIZ, KLF10, HACD2, CDCA8, OSBPL10, ITGB2, LEF1, RABGAP1, RNFT2, UBE2C, GNG8, PPP1R14B, CAMTA1, GNAZ, B2M, MAST3, PASK, GPR65, TCL1A, AMPD3, NEDD9, LY6E, CD44, TRAF5, CD3E, IFRD2, SELENBP1, FEZ1, TSPOAP1, LCK, AURKA, ATIC, NT5C3A, KIF20A, RABEPK, TK1, SUV39H1, VSIR, ZBTB8A, TAPBP, RSAD1, APBB2, PLAC8, SLC16A6, ADAT2, IFT57, ARL6IP1, PIMREG, CEP135, NFKB1, ALCAM, TMEM109, POLR3E, PEX10, ARID3B, ZNRD2, STMN1, PAPSS1, FAM81A, PRC1, FASN, SPC24, BIRC3, EIF2AK3, TOP1, TSPAN33, RGL3, CTSH, HSPA5, GAS2L3, TET2, CALR, CDC25C, CDKN2C, DNAI4, NFKBIE, TTC8, CDC25B, CFAP251, IL2RG, BMI1, MYC, CDK1, KCTD9, IMMP2L, DBF4, PTPN6, RASSF6, PLPP1, G2E3, MAP3K8, APOLD1, DDX21, TGFBR1, ACKR3, FYCO1, CERS6, METTL1, LDLRAP1, MREG, NOL10, TNFRSF18, RAB7A, TCEA1, LAG3, CD27, PNPO, TMC8, IL7, TNF, KIFC1, CYBA, IFI30, CRACD, IGF2BP1, BUB1, ISG20, ARMH1, NRIP1, RNF19B, CKS1B, ANKRD37, SUGCT, PHF3, IKBKE, GALNT6, NIFK, IL6R, APEX1, SLC2A6, MSMO1, FAM107B, DUSP4, CR2, KIF4A, EVL, LGALS9, RAP1GAP2, NUF2, TNFRSF13C, RASGRP2, IL2RB, FAM117B, GKAP1, MDM2, BUB1B, CARHSP1, FOXO1, CDT1, BLOC1S6, CCNB1, STK40, FBLN5, JADE2, CDCA2, GPR132, H2AZ2, DUSP7, MFSD1, TXLNA, GATM, GNL3, OIP5, BCL2A1, SCRN1, EGR3, CD40, NDC80, KIF18A, NHP2, RRP1B, KDM6B, AMIGO2, YPEL3, CYFIP1, ST3GAL5, HMMR, XTBD1, SLX4, CKAP5, GCSAM, ABHD6, SMC4, PSIP1, SNX22, PRKAR2B, NOP2, SPAG5, NDUFAF4, ARHGAP11A, ICAM1, MKI67, CTNNAL1, PADI2, FBXO43, DHCR7, SGO2, CD4, DSTN, NEURL1B, RGCC, PPA1, CCNB2, FMNL2, POU4F1, CRELD2, H1-10, ICAM3, ICAM2, TMSB15A, NOP16, PSMG4, HDAC9, SLC3A2, STK38, TRIM21, BATF3, OAS1, TMED6, GLDC, UBR5, BCAR3, POC1A, PCDH9, SEMA7A, RHOBTB3, STAT1, SUSD3, HLA-DRB1, RILPL2, MDN1, TRMT61A, AHNAK, CXCL13, NAB1, CD320, TSEN2, P2RY12, FOXM1, MVP, ACACA, HMGB3, CNTRL, TIGIT, MFHAS1, AVEN, TRAPPC5, ARRDC3, ZC3H12A, MFSD2A, APOBEC3B, ATAD2, GTSE1, RELB, PRR15, CREB3L2, CDK13, AICDA, EBI3, CLU, WDFY4, CENPA, TRIM59, AKT1S1, NCAPD2, SIGLEC5, ZSWIM6, HJURP, JUNB, TTC27, REEP3, DIMT1, DDX31, AFF1, SDC1, PRMT1, TMEM161A, LRRC32, DNMT3B, KMT2A, CEP76, HLA-E, PXMP2, SYNGR2, RERE, POGLUT1, POLR1C, STAT2, CDKN3, NSMF, BCL3, DCTPP1, NOLC1, TPP1, PIF1, KIF23, RRAS2, RHEX, LSM10, PPP2R5C, JARID2, ESCO2, SPIN4, UNC119, RIOK2, CENPF, TRNT1, RCN1, MYBBP1A, MOGS, BCL2, IL4I1, NEIL3, TRAF3, MANF, XKRX, POLR1A, CDC20, AKR1A1, ZMIZ2, SLC2A3, CHD1, SIPA1, INF2, ABCC4, SRM, ALOX5, INSIG1, RELL1, SUB1, ZCCHC7, LIN9, G6PC3, AKAP5, ARMCX3, TMPO, CCDC86, PYHIN1, IL27RA, PDCD1LG2, CYTH4, GRWD1, KIF20B, PEG10, MPEG1, TJP2, NAF1, S100Z, SKA1, TUBB3, DHODH, DUSP10, RNASET2, GET1, PEX5, SMAD1, TERF2, CIITA, NFKBIA, TNFSF9, LPCAT1, BCR, SLC30A4, H2AC11, QTRT1, BTN2A2, KCTD12, IL15, SMARCA4, RGS1, FOXP1, MACC1, HLA-F, KPNA2, PECAM1, HIVEP3, CEBPG, PPAN, OAZ1, JPT1, ABCB4, ADCY3, POLA1, RASAL3, TRIB1, SSR4, EGR2, CDCA3, CTSC, PBK, TNFRSF1B, HLA-G, HRK, CD72, CLCF1, STAT3, TMC6, SMAGP, CLIC4, NUSAP1, DNASE1, TTC3, KIF22, CYTH3, DLGAP5, IPO4, BRD8, RPP40, LMO2, MIOS, UBE2G1, RAPGEF2, GADD45G, IRF2BP2, EXTL2, MTAP, YPEL1, CCNA2, UBE2D1, BCL6, BACH2, JAM2, ADAM8, SDC4, PUS7, CTLA4, PRDM1, SLC19A1, HOOK2, NIBAN1, TSPAN31, KIF11, NCAPH, PFAS, RRM2B, RPF2, GPSM2, ST14, RALGDS, WDR89, SLC39A14, TLCD1, CEP55, PDIA6, SAMSN1, SYBU, RHOF, ARHGEF39, POLH, ITGB8, GMDS, ANKRD33B, PRDM15, EEF1E1, H2AX, TRMT1, IGSF10, FABP5, ZNHIT6, BEX3, DHFR, PPRC1, NDC1, ASPM, ORAI1, CD83, TACC3, EZR, RNF144B, SGPP2, CKAP2, AURKB, HSPE1, PHLDA1, PIGY, RBM38, MAPKAPK3, SLC15A3, RAB3GAP2, ALDH7A1, POU2F2, ERI2, NEIL2, GRAMD2B, TAPT1, CCND3, RPS27L, KIF14, DEPDC1B, MAN2A2, SSTR2, CDK5R1, ODAD3, POLR1G, ALDOC, RUNX3, MTHFD1L, NBR1, MND1, PLEK, NAT10, CCL22, CCNG2, NIPA2, CD8A, CHD7, SNTA1, MDFIC, DUSP2, RBFOX2, CCDC107, GMFG, LIG4, CD58, TESPA1, PARP14, CTDSPL2, ALDH18A1, PLK4, CENPL, PSMB10, TPD52, IL18R1, ABCA1, HOPX, RDM1, PGBD5, SGCE, ZFP36L1, SPDL1, NCAPG, ERP44, LTV1, IFNAR1, TRAF4, DNAJA4, CENPE, NR4A1, KANK2, KNL1, MELK, DEPTOR, UBE2J1, ROGDI, RAI1, LPP, CDC27, OTULIN, UBE2S, RNF26, CYTH1, INVS, CD276, MKNK2, TPX2, DHRS9, IQSEC1, ARG1, TNFAIP3, ESR1, ATP6V1G3, SLC23A2, PDGFA, SKAP2, UTP15, NRROS, VCAM1, INCENP, SNX9, ARHGAP19, FYN, WASF1, PKP4, AKAP1, CCND1, SAC3D1, RRP12, TAX1BP3, CD40LG, FBLN7, RASGRF1, WASF3, ARHGAP24, PER2, EGR1, TM2D3, NAB2, HLA-DQB1, TYMS, KMO, BID, FAS, GPR183, SSBP2, HSP90AB1, BTN3A3, SHCBP1, KIF18B, SACK1D, DCTD, TFRC, IER2, ESPL1, MYO1C, CLASP2, NDE1, NOP56, MARCHF1, C1orf115, KIF2C, GFOD1, BHLHE40, ZNF385B, ANLN, POU2AF1, DUSP22, ABRACL, DHX33, CD86, HIF1A, MIDN, HP1BP3, PPARGC1B, RACGAP1, TOP1MT, TET3, NOC2L, NABP1, NPAS2, ABCA6, CCM2, HTR3A, UTP4, RHOU, PLAGL1, CALM3, CCR6, NR2F6, ETFRF1, ECT2, IFT122, VEGFA, CCDC110, OCRL, HSP90B1, ARLN, PARP15, HLA-DOA, SLAMF1, HVCN1, MYBL1, NTMT1, PER1, CEP70, CD82, BCAS4, TCF3, STAP2, REL, SLC17A9, CDK19, RUBCNL, IDE, NOC3L, TRAM2, FCRL5, PDCD4, CCR2, IRF4, PTP4A2, SYNE2, SPARCL1, RAD17, PTTG1, NFKB2, BPGM, SGO1, PRMT3, DEPDC1, HLA-DQA1, PSRC1, LPIN1, TTK, LY75, BRWD1, SPA17, HAUS8, MAN2B1, PHACTR1, NBEAL2, FANCI, SOAT1, CDKN2D, PHF1, KNSTRN, DDIT4, BATF, MCRIP2, FAM241A, HSPA2, TMX4, CLN5, MRTO4, ATP8B3, MME, HES1, SEC14L1, SGPP1, PALS1, IDO1, ATP6V1C2, GRN, ATP5MC1, CCDC18, TAP1, ITPKB, GBP1, CYB561A3, SLC50A1, TROAP, RSL1D1, ACTR3B, RBBP8NL, BABAM2, SLC35F2, SLC2A5, JAK3, RRP15, LRRK2, SLC25A19, TP53INP1, PLK1, KLF6, SLCO3A1, PSME2, MXD3, BPNT1, CTSA, FOXP3, NUCKS1, ZKSCAN5, FAM162A, RFX5, ASF1A, SLC7A6, PTPRE, KAT2A, CAD, LTA, WNK2, NFKBID, PLSCR1, PAK1IP1, APRT, STAT6, CCR7, ARID5A, POU6F1, SYNGR3, LRWD1, CREM, TUBB4B, ZNF593, CCNF, BIRC5, TBL1X, DCK, CIT, KYNU, TBL3, SKA2, MAD2L1, CHCHD4, BCL7A, RHOH, NME1, CCL5
Column: BLOODA_ADV-2023-010725-mmc2.xlsx-6_dark_light_zone_genes-gene
Caption: Supplemental Data

Paper: PMC10561043
